Source: Rummagene, which extracts columns of genes from supplementary tables. Genes are given as human symbols even where the study used another organism, and not in the table's order.

Genes (54): ABLIM1 ACP1 ANKRD44 ARL6IP5 BCL7C C1orf174 CCT3 CFAP97 EIF5 FAM8A1 FDFT1 FDPS FHL3 FPGS G6PD GNGT2 HDAC1 HNRNPA3 IFT25 IMMP1L KDM4C LIMA1 LSM2 MAD2L2 MCM3 NCOR1 NMT2 PCSK7 PCYT2 PDE4D PDIA4 PHB1 RBM4 RNF115 RPAP2 RPUSD3 SAP18 SF3B2 SIGLEC7 SKP1 SP100 SP4 SSBP4 STN1 TCEAL8 TINF2 TMEM223 TRIM22 TUT4 UBE2D2 UFC1 WDSUB1 XRCC6 ZNF841
Column: SYB2-18-218-s001.pdf-119-CCT7

Genes (57): ANAPC16 ANKRD36C ANXA11 ANXA2R ARB2A ATXN10 CARHSP1 CCDC12 CDC123 CEMIP2 CHCHD2 COMMD7 COPS6 COX6C CRELD1 DCXR DGKZ DYRK2 FAM3C GIMAP1 GLG1 GLMN GPBP1 IKZF1 ITGA4 KCNAB2 KCTD10 KRTCAP2 LSM14A MAGOH MEI1 NAXE NPRL3 PIN1 PIP4K2A PLCB1 PPIH PPP5C PRR4 PRRC2C PSMD8 PWP2 SARAF SERBP1 SLC25A20 SRPRA SRSF9 STIM2 TAPBP TMCO1 TSC22D4 TSR2 UBE2I UBE2L6 VCP ZNF800 ZRANB2
Column: SYB2-18-218-s001.pdf-120-CUTA

Genes (56): ABCF1 AMZ2 ATP5MC3 B4GALT4 BEX4 BTN3A3 CA5B CD2BP2 COQ10B CRELD2 CREM DNMT1 EDF1 EMC4 ENSA HMGN4 ITGB1BP1 JADE2 KEAP1 KIF21B LAMP1 LMAN1 LRBA MDH1 MOAP1 MTSS1 NCK1 PCNX4 PDCD7 POLR2K PPM1L RBBP4 RHOH RPL17 RPL36AL RPL7A SDF2 SESN1 SF1 SIPA1 SMARCE1 SNRNP40 SPCS1 SPSB3 SRI SRSF5 SRSF7 TAPBPL TBCC TMED2 TMX4 TRIR UBE2V2 UBXN4 VPS16 ZCCHC17
Column: SYB2-18-218-s001.pdf-121-IFNAR2

Genes (54): ABT1 ARHGDIA ARID4B ATG4D ATP5F1B ATXN7L3B BLOC1S4 C11orf58 COPS8 COPZ1 DDX24 DENND4C EML2 FNDC3B FTSJ1 G3BP1 GLT8D1 GOLGA7 GTF3A GTF3C1 HSPA9 IL27RA JAZF1 KDELR2 KRABD5 KRR1 MOB4 MPHOSPH8 MYO1G N4BP2L2 NCOA7 NR3C1 PA2G4 PGM1 PIM2 PPIE PRDX5 PSMC4 RAP1GDS1 RIPOR2 RNF19A RNF5 SEC11C SLC35B2 SMIM19 STK39 SUMO1 TCF25 TFIP11 TNRC6C TRAPPC6A UHMK1 VAMP2 XRCC5
Column: SYB2-18-218-s001.pdf-122-APOL6

Genes (55): ATF6B B3GAT3 BAX CDK13 CENPC COX6A1 DCTN3 DENND1C DGUOK DUSP11 ECHDC2 FIP1L1 GORASP2 HELZ HIBCH HLTF HSP90AB1 INO80E LAIR1 LRIF1 MAP4K5 MESD METTL23 NSMCE3 ORMDL3 PATL2 PEX2 PLCG2 PMS1 PPM1K RANGRF RBM48 RPS6KA1 RSBN1L SAR1A SDHC SELENOT SELENOW SF3B1 SLC15A4 SLC16A7 SPATA13 SSBP1 SSNA1 STK38 SYNC SYT11 TEX264 TMED4 TMEM9B TTC13 VPS26B WHAMM XRN1 ZNF32
Column: SYB2-18-218-s001.pdf-123-NAE1

Genes (56): ADRM1 ARFGAP3 ATAD1 ATP5PB C1GALT1 CASP3 CIAO1 CLASP1 COPB1 DEXI DIABLO EHMT1 ESYT1 FGFR1OP2 GMCL1 GZMK HARS1 HERPUD2 HIPK2 HNRNPK IARS1 ILKAP LPXN MICU2 MRPS9 NDUFS8 NUB1 OCIAD1 OSTC OTUB1 P2RY8 PCED1B PDK3 PITHD1 POLR2L PPM1G PPP2R5A PSIP1 PSMC3 PYURF RAB8B RECQL RNF113A SAMD9L SEMA4D SF3B4 SON TAF15 TBK1 TIAL1 TMEM263 TRAPPC4 UNC50 UPF3A USP47 ZNF493
Column: SYB2-18-218-s001.pdf-124-C9orf78

Genes (56): ABI1 AHSA1 APRT ARGLU1 CCDC91 CCNDBP1 CCT4 CDKN1B CHD3 CNBP CNOT6L COX20 CXCR3 DDB2 DENND1B FLI1 FNBP4 FXN GPKOW HMCES ILF2 LAT2 MED27 MIF4GD MTA2 NARF NUP210 OGT PARP1 PDAP1 PNISR POLR1H POLR2B PWP1 RAD9A RBM3 RBMS1 RESF1 REST RRP1B S100PBP SDHA SDHD SETD3 SNRPD3 STUB1 SUPT16H THAP11 TMEM181 TMEM230 U2SURP UBTF VPS4B WBP1 ZC3HAV1 ZNF708
Column: SYB2-18-218-s001.pdf-125-VOPP1

Genes (56): ACSS1 AGL ARL2BP ATP5F1C ATRX B4GALT3 BCAS2 C14orf119 CDC42SE2 CDK6 COMMD4 DERL2 DNAJB11 DNAJB9 DOCK10 EIF3I ELP6 ESYT2 FBXO3 FYRD1 GCC2 GCHFR GLOD4 GPS2 LASP1 LDHA MAP4 MDH2 MGMT MMADHC MRPS12 NFKBIB NRBP1 NUP107 PDCD4 PDZD11 POLR2C PPP1R35 PPP1R7 PPP2R5E PREX1 RAD21 RAMAC RPS19BP1 SDR39U1 SLC25A45 SMARCC2 SRSF4 SUPV3L1 TERF1 TLE4 TMUB1 TNFSF12 UBE2F UBE2Q2 VPS72
Column: SYB2-18-218-s001.pdf-126-CUTC

Genes (54): ACAT2 ACTR6 ANKRD12 ANP32E ARL5A ASMTL CCM2 CHD9 DHX36 EIF4E EIF6 ERH EXOC2 FAM120B FRYL FYTTD1 GET3 GOPC GRK6 HNRNPM HYOU1 IGSF8 ILF3 MED15 MFNG MIA2 MORC3 NGLY1 NRROS NUDC PACS1 PCMTD1 PDCD6 PEF1 PHF1 PNN PRKAG1 PSMD13 RBM42 SCAMP3 SF3A2 SLC2A4RG SS18L2 TCP1 TESPA1 TMEM216 TMEM222 U2AF1 UBA2 URM1 ZFP90 ZGPAT ZNF224 ZNF302
Column: SYB2-18-218-s001.pdf-127-STRAP

Genes (56): ACD ANKRD36 ASL BRIX1 CCT6A CDK4 CRBN DDHD1 DNAJC17 EMC7 ERAP1 ERLEC1 FGD3 FKBP2 FMC1-LUC7L2 HP1BP3 INPP5K IRAK4 KLHDC2 KRI1 KRIT1 MCRIP1 MECP2 MED30 MPC2 MTRFR NABP2 NDUFAF4 NFAT5 NGDN PARN PCID2 PDCD2 PRPS1 PSMA3 PSMB2 RAB22A RDH14 RFC1 RNF4 S1PR4 SH3BP1 SLC39A7 SMIM29 STARD3 TIPRL TMED1 TMEM126B UFL1 UGP2 UPF3B USO1 VPS26C ZFAND2B ZNF292 ZNF431
Column: SYB2-18-218-s001.pdf-128-CCNT1

Genes (57): AASDHPPT AIP AP1M1 ATG5 B3GALT4 B3GALT6 BBC3 BCL11B CCDC137 CIB1 CNPPD1 CYC1 DDX39A DNM2 ENOPH1 ESCO1 ETNK1 GOLGA4 GON4L GPAA1 HNRNPD HSPE1 HTATSF1 IK KRCC1 LCP1 LY9 M6PR MRPL22 NDUFA9 NIP7 PBDC1 POP4 PSMC5 PSMD14 REXO2 RPN2 RRAGA RWDD1 SDAD1 SECISBP2L SF3A1 SFPQ SLC52A2 SMARCA2 SMC3 SRSF2 TMEM106B TMEM50B TUFM UBE2N UBE3A UBXN1 WDR33 ZBTB1 ZMYM5 ZNF160
Column: SYB2-18-218-s001.pdf-129-ATF7IP

Genes (56): ALDH9A1 BRD7 CABIN1 CCDC124 CCDC82 CPSF6 CTCF DECR1 DNAJC19 ELAC2 ELMO2 ELOVL1 FAF1 GADD45B IL10RA ISY1 ITFG2 KHDRBS1 LSM3 LYPLA2 MAF1 MED4 MOGS MRPS26 MRPS30 NCBP2AS2 NDUFB6 NUDCD2 PDHB PDLIM2 PEBP1 PEX11B PIGC POM121C POP5 PPID PRDX2 PRKAA1 PSD4 PSMD2 RANBP1 RBM25 RNF187 RPL7L1 RPS27L SLC71A1 SNRPA1 SPPL2A SYAP1 TSSC4 WDR37 ZDHHC24 ZFP14 ZNF721 ZNF75A ZNF91
Column: SYB2-18-218-s001.pdf-130-GPS1

Genes (57): ANTKMT ANXA4 ARID5B ATRAID AUP1 BOLA3 BRWD1 C1D CDK11B CHD2 CLK1 COMMD2 COPB2 CWF19L2 DAZAP1 DCK DNAJC3 DNTTIP2 ELF2 ERCC5 FUBP1 KGD4 KPNA3 NASP NBN NDUFS2 NELFCD NOL11 NPAT NUMA1 PCM1 PFDN1 PIGT PITPNB PNKP PREB PRELID3B PRKX RBCK1 RBM22 RNF166 RSF1 SAP30BP SEPHS2 SLC20A1 SPRYD3 SRP54 SS18 STOML2 STX4 TRA2B TRPM7 TSLIG1 TXNDC9 VMA22 VPS51 WDR45
Column: SYB2-18-218-s001.pdf-131-UROS

Genes (57): ACTR1B APEH APH1A API5 ARL14EP B4GALT1 BBX BCKDHA CCDC90B CCNH CEBPZOS CEP57 DBP DUSP12 EIF3B ERGIC2 FBL FOXN3 GFUS HAX1 HEXA HINT2 JAGN1 MAD1L1 MCRS1 MFAP1 MRPL36 MRPL38 MRPL9 MRPS18B MRPS7 NAA20 NDUFA8 NGRN NUDT5 PHAX PHF5A PHPT1 PPHLN1 PPWD1 PRRC2B PSENEN RELA RPIA SATB1 SMARCC1 SSB ST3GAL1 STIP1 SUMF2 TBP THYN1 TMEM141 TSR3 XPA YDJC ZBTB44
Column: SYB2-18-218-s001.pdf-132-TCF12

Genes (54): ADCY7 APP ATIC BCL11A BLNK C12orf75 CACYBP CALHM2 CAMK1D CCAR1 CCDC50 CLEC4C CLIC3 CYB561A3 DERL3 DNASE1L3 EIF5B EPRS1 GAPT GIMAP2 GZMB HERPUD1 IL3RA INTS11 IRF7 IRF8 ITM2C JCHAIN LILRA4 LRRC26 MAP4K1 MRPL16 MZB1 NIBAN3 NOLC1 OFD1 PLD4 PPP1R14B PTCRA PTGDS PTPRS SAMM50 SCT SERPINF1 SMPD3 SPIB STMN1 TCF4 TCL1A TMEM87A TPM2 TSPAN13 UGCG WBP11
Column: SYB2-18-218-s001.pdf-133-PSMC2

Genes (55): ADA AFF3 AHI1 BCL7A CD2AP CIB2 COBLL1 CXCR3 DAB2 DUSP5 EPHB1 ERN1 FCER1A FCHSD2 FLNB GAS6 GNG7 GPR183 HS3ST1 IDH3A LAMP5 LGMN LILRB4 MAP1A MAPKAPK2 MYBL2 MYO1E NOPCHAP1 NPC1 P2RY14 PACSIN1 PHACTR1 PPM1K PRXL2A PTMS RASD1 RHEX RUBCNL RUNX2 SCAMP5 SCN9A SEL1L3 SLAMF7 SLC15A4 SLC35F3 SMC6 SNRNP25 ST14 ST6GALNAC4 TLR9 TMEM8B TNFRSF21 TRAF4 VEGFB ZFAT
Column: SYB2-18-218-s001.pdf-134-OPN3

Genes (37): ABHD15 AEBP1 ASIP ATP13A2 CSNK1E CUX2 CYP46A1 CYYR1 DACH1 DRD4 FMNL3 GPM6B HS3ST3B1 IGFBP3 KCNK17 KCTD5 KRT5 MCOLN2 NOTCH4 NRP1 P3H2 PFKFB2 PHEX PLVAP PLXNA4 PMEPA1 PPM1J RGS7 SHD SLC2A8 SLC7A5 SMIM5 ST3GAL4 TEX2 TIFAB TTC39A ZDHHC17
Column: SYB2-18-218-s001.pdf-135-FLT31

Genes (50): ABHD15 ADGRG5 AEBP1 ASIP ATP13A2 CARD11 CDCA7L CMKLR1 CSNK1E CUX2 CYP46A1 CYYR1 DACH1 DRD4 FMNL3 GPM6B HS3ST3B1 IGFBP3 KCNK17 KCTD5 KMO KRT5 MCOLN2 NOTCH4 NRP1 P2RY6 P3H2 PFKFB2 PHEX PLVAP PLXNA4 PMEPA1 PNOC PPM1J RGS7 SERPINF2 SHD SIDT1 SLC2A8 SLC7A5 SMIM5 SPNS3 ST3GAL4 STRBP TBC1D4 TEX2 TIFAB TTC39A TUBB6 ZDHHC17
Column: SYB2-18-218-s001.pdf-135-FLT3

Genes (45): ARL5C BEND6 BSPRY CA8 CADM4 CCDC183 CFAP119 CHPF COL24A1 DAPK2 DPPA4 EGLN3 EPHA2 ERLN FHIP1A FZD3 GGH IFNLR1 KCNA5 KCNK10 KIRREL3 LCNL1 LRRC36 LTK MCC NLRP7 NUDT17 PLEKHD1 PMP22 PROC PTK7 SCARA5 SCML2 SH3BP4 SIGLEC6 SLC12A3 SLC41A2 SLC7A11 SMOC1 SRPX TNFRSF17 TRIP10 TTC24 TXNDC5 WNT10A
Column: SYB2-18-218-s001.pdf-136-RP11-542M13_3

Genes (47): ARL5C BEND6 BSPRY CA8 CADM4 CCDC183 CFAP119 CHPF COL24A1 DAPK2 DENND5B DPPA4 E2F5 EGLN3 EPHA2 ERLN FHIP1A FZD3 GGH IFNLR1 KCNA5 KCNK10 KIRREL3 LCNL1 LRRC36 LTK MCC NLRP7 NUDT17 PLEKHD1 PMP22 PROC PTK7 SCARA5 SCML2 SH3BP4 SIGLEC6 SLC12A3 SLC41A2 SLC7A11 SMOC1 SRPX TNFRSF17 TRIP10 TTC24 TXNDC5 WNT10A
Column: SYB2-18-218-s001.pdf-136-RP11-542M13_3_1

Genes (55): ABI2 ADAM19 ALOX5AP AMIGO2 ATG101 CBFA2T3 CCDC186 CEP128 CLN8 CRIM1 CXXC5 DSN1 FAABTP FUT7 GPATCH11 GPX7 HIGD1A HLA-DQA1 IGFLR1 IL18R1 IRF4 LHFPL2 LIME1 MAGED1 MSRB3 MYL6B N4BP2 NEK8 NREP NUCB2 PAFAH2 PDIA4 PDXP PHB1 PPP1R14A RNASE6 RPS6KA2 RPS6KA4 SELENOS SETBP1 SINHCAF SIT1 SLC1A5 SLC2A1 SLC9A7 SNTA1 SNX9 TASP1 TMEM109 TSPAN3 UCK2 WDFY4 ZDHHC14 ZNF296 ZNF556
Column: SYB2-18-218-s001.pdf-137-CDH1

Genes (56): ALDH5A1 ALG2 ARHGAP17 B4GALT1 BTLA CD74 CDYL CHAF1A CKS2 CNP CUEDC1 DAAM1 DCK DCPS DHTKD1 EFHC1 HIP1 HLA-DMA HLA-DOA HSP90B1 HYOU1 LAIR1 LRRK1 MAN2B1 MANF MAP2K6 MDN1 MGST2 MIF4GD MMP23B MRPL36 MYCL NGLY1 OSTC PAIP1 PLAC8 POLB REPIN1 RRBP1 SCARB1 SEC61B SFT2D2 SIK1 SLC38A1 SLC39A6 SPCS1 ST3GAL2 STT3A SUSD1 TATDN3 TMIGD2 UBE2J1 UNC93B1 ZDHHC21 ZDHHC4 ZNF789
Column: SYB2-18-218-s001.pdf-138-SCRN1

Genes (55): AHCY ALCAM ANTXR2 ASPH BIK CCDC102B CCDC88A CDK2AP2 CERS6 CHD9 CLCN5 CTSC CYSLTR1 DNAJB9 EIF4A3 FAAH FABP5 FEZ2 FUZ GGA2 GSN HLA-DPA1 HLA-DRA HLTF HYI IVD KIF20B KLC4 KPTN LMAN1 MAP4K1 MDFIC MYB NIPA1 NME4 NPC2 PARP10 PLAAT3 PLP2 PLPP1 PPIB RECQL5 RIOX2 RNF5 SEC11C SMARCB1 SPINT2 STAMBPL1 TARBP1 TGFBI TLR7 TMED10 TNNI2 TP53I13 TSPYL2
Column: SYB2-18-218-s001.pdf-139-FKBP2

Genes (57): A1BG ARHGAP31 BLK CAT CCDC152 CD164 CHD1L CREB3L2 CRYBG3 DDAH2 EEF2K EIF2AK4 EPS8L2 ERCC1 ERO1B ERP29 GMPPB HLA-DPB1 HMGN1 MEF2C MLEC MNAT1 MYDGF PALM2AKAP2 PARK7 PAXX PEBP1 PLEK POLR1G PPP1R16B PRKRA PRMT7 PTPRE RAP1GDS1 RASA4 RNASEH2B RNASET2 RPLP0 RPP25 SCAMP4 SERPING1 SLC12A2 SMIM14 SPATS2 SULF2 SVIP TM7SF2 TMEM53 TRAM1 TRIP6 TUT4 TXN UBE2E2 UCP2 UVRAG ZFYVE26 ZNF589
Column: SYB2-18-218-s001.pdf-140-SFMBT2

Genes (57): AIRIM ALG5 APEX1 ARL6IP6 ATOSA BTG2 CCR2 CCS CD320 CD4 CHAMP1 CPED1 CSF2RA ERGIC2 GLO1 GNA15 HINT2 HLA-DMB HLA-DRB1 IFNAR2 KDELR2 LY9 MFSD2A NDUFV2 NFX1 NUDT1 NUDT22 NUP160 PACC1 PDCD4 POLD2 PRAG1 QDPR RPN2 SCARB2 SCMH1 SERTAD2 SH2D3C SLC29A3 SLC35H1 SLC3A2 SND1 SPCS2 SRPRA SSR4 TAGLN2 TASL THBD TLR10 TM9SF2 TMED9 TMEM14C TMEM268 UBL7 WDR74 ZBTB33 ZNRF2
Column: SYB2-18-218-s001.pdf-141-ZBTB10

Genes (55): ABHD6 AP3S1 ARID1B CANX CD180 CIAO2A CPNE3 CTNS DDIT4 DDOST DHRS7 DNAJA1 DTX2 EIF4ENIF1 EXOSC5 GALNT3 GLCE HINT1 HLA-DQB1 HMGA1 HNRNPA1L2 HSD17B12 ITCH MIDEAS MRNIP MYO9A NDRG1 NECTIN1 NHP2 NUS1 OGT PBX3 PDCD2L PDIA3 PDIA6 PHYKPL PPIA PPM1G PTPRCAP R3HDM1 RMC1 SEC61G SELL SIVA1 SLC7A6 SSR3 TACC1 TIMM13 TMED2 TMX1 TUBG1 USP11 USP24 VAMP8 ZNF22
Column: SYB2-18-218-s001.pdf-142-NUDT5

Genes (55): ANKRD12 ARL6IP1 ARMH1 BAIAP2 BICD1 BTAF1 C11orf24 CCNB1IP1 CEP68 CTSZ CYTH4 DTWD1 ELL FCRLA GNL3 GRSF1 INPP4A IRF2BP2 KLHL6 KRI1 LTV1 LYSMD2 MLF2 MORF4L2 MPEG1 NAPSA NIPA2 P4HB PON2 PPP1R15A PXMP2 RIPOR1 SCYL3 SDHAF3 SEC63 SFT2D1 SLC33A1 SLC37A1 SLC39A10 SNRPN SOX4 SRP14 TGFBR2 TP53I11 TRABD TRIM22 TRIT1 TSPAN31 TTC3 TUBB UCHL3 WDFY2 XBP1 YPEL1 ZEB1
Column: SYB2-18-218-s001.pdf-143-RALGPS2

Genes (56): ABCE1 ADI1 APPL1 BAG1 BET1 BEX4 BRI3BP CALR CBX6 CNDP2 COPG1 CORO1C CSF2RB CUX1 EIF4EBP3 EMC7 ETV6 G6PC3 GLT8D1 GTF2E2 HADH HLA-DRB5 IRF2BPL KDM1A KYNU LDHB MTCL2 NUP42 PIP5K1A PSENEN PSMA3 RDH14 RERE RPN1 RPS23 RPS3A RPS5 RPS8 S100PBP SGSM3 SKIC3 SMIM19 SSR1 STX7 SYNC SYS1 THUMPD2 TM9SF1 TMEM38B TMEM63A TUBA1B UBE2S UTP6 ZNF428 ZNF706 ZNF775
Column: SYB2-18-218-s001.pdf-144-CCDC107

Genes (57): AGPAT5 ALDH2 ARFGAP3 ARHGAP9 ARMCX3 C12orf57 CAPG CCDC57 CNPY3 COMMD6 CPLANE1 CTPS1 CYBA CYFIP2 DNAJB11 DNAJC7 DST DYRK4 FIP1L1 GGNBP2 GLRX5 GRN HSPA5 IQGAP2 ITGAE ITPR2 JKAMP LEMD3 LPXN LRRC61 MIIP MRPL16 MTMR1 NFATC2IP NOP56 PLAGL1 PRMT1 RASGEF1B RBL1 RPL22L1 RRAGC RUBCN SAP30BP SELPLG SLC30A5 SPCS3 STK11IP SUB1 SUPT5H TCF3 TFRC TGIF2 TMEM243 UNC119 USF2 VPS36 ZNRF3
Column: SYB2-18-218-s001.pdf-145-WDR54

Genes (54): AKR7A2 ARHGAP5 ATP2B4 BUD23 CDC16 CFAP410 COMT CYB5B DBNL DNAJC3 EEF1B2 ERLEC1 ESD FAM43A FGD2 FYCO1 GORASP2 GPAA1 HEATR5B HPS4 HSPA13 HSPE1 ILF2 IMMP2L INTS6 KATNBL1 LARS1 MCM5 MESD MPZL1 MRPS10 NCOA7 NOP58 OTULINL PACS2 PHC3 PI4KA PTRHD1 RBBP4 RMDN3 RPL10A RPS4X SEC13 SEC31A SLC23A2 SLC38A2 SYK TECR TMEM175 TRDMT1 UBE2D2 USO1 WDR41 ZNF791
Column: SYB2-18-218-s001.pdf-146-PNN

Genes (55): ACADVL ACSL3 ACYP2 APBB1IP ARF4 ARMCX6 ATG4C BIN1 BLTP2 C1QBP CCT7 CHMP5 CIITA COPZ1 CTSB CYRIB DPP7 GLS HDAC2 HDAC3 HMGN3 IAH1 KRTCAP2 LIMD1 MAN1A1 MED30 MGAT4A MGME1 MICAL1 MYCBP NDUFA9 NDUFC2 NENF NIN NIPSNAP3A NPM1 PCNX4 PFDN2 POMGNT1 PTPMT1 RHOF RPL3 SENP6 SLC25A46 SLC25A5 SRM SRSF2 STX18 TFPT TMED4 TMEM208 TMEM258 UFL1 XPNPEP1 ZMPSTE24
Column: SYB2-18-218-s001.pdf-147-PNISR

Genes (56): ABCD4 ARL4C ARMC10 ATIC ATP8A1 BHLHE40 C11orf58 CCT2 CCT3 CDC123 CHCHD2 CMTM3 COA4 COMMD3 COPB1 DDX27 DNAJC4 ECHDC1 FKBP3 FNBP4 GTF3A HCCS HNRNPL HSP90AB1 KIAA1586 KTN1 LETM1 LSM5 LTB MAGOHB MEF2D MPG MRPL17 MYL12A NAPA NDUFAF8 NSMCE4A NTAN1 OAS1 PAN3 PPP1R2 PRKCB PTBP3 RPSA SCCPDH SDR39U1 SH3TC1 SMU1 TBCC TMED3 TMEM14B TMEM179B UBE2E3 UBXN4 ZDHHC24 ZRANB2
Column: SYB2-18-218-s001.pdf-148-UBA5

Genes (57): ACADM ADK AKAP9 ARID3A ATP5F1B BTK CCDC32 CCDC47 CDK6 CGAS CIRBP DLST DNAJC1 DNM2 EEF1A1 GABARAPL2 GCC2 GLIPR1 HDAC9 HHEX HM13 ISCA2 KIF5B MGAT2 MRPS6 NACA NMT1 OCIAD2 PCM1 PIGF POP5 PPP6R1 PSMA6 RAB4B RAN RINL RPAIN RPS10 SAMHD1 SCAMP2 SELENOH SMARCE1 SNX18 SNX3 SRD5A3 STOML2 SUMF2 TBL1XR1 TMEM248 TMX3 TOR3A TRPT1 VEZF1 XPA XXYLT1 YLPM1 YPEL5
Column: SYB2-18-218-s001.pdf-149-MAP3K2

Genes (56): ANKRD11 ANKRD36C APH1A ATP5MC3 CHMP4B COX7A2L CPSF6 CRELD2 CYC1 DAD1 DNAJC19 DR1 EIPR1 GSPT2 HNRNPA1 INTS10 JAML KPNA2 LAMTOR5 LANCL1 LMAN2 LTAP1 MAP2K1 MIB2 N4BP2L1 NRDC NUDCD2 NUMA1 PAICS PHF14 PIN1 POLR2K PSMB5 RPS12 RPS27 RRP15 RUFY3 SDF2L1 SEC61A1 SLC25A20 SLC46A3 SLX9 SRP72 TMEM129 TMEM141 TRIM44 TRRAP TSTD1 TTC7A TXNL4A U2AF1L4 UBE3A UBTF VPS13A YIF1A ZMYND11
Column: SYB2-18-218-s001.pdf-150-LINC-PINT

Genes (54): ADD1 ADPGK ARHGEF7 ARID5A ATP11B ATP5MC1 CCDC18 CCDC69 CEBPZOS CFAP97 CHPT1 CHST12 CIAO2B CNOT7 CUL4B DARS1 DIMT1 DMXL1 DSTN DYRK1B EAF2 ELP2 ENDOG ERG28 ERGIC3 ERH GALNT2 HMGN2 HOXB2 HSDL2 HVCN1 IFT25 ITPR1 KRR1 LMF2 MED10 MIA3 MKKS MRPL57 MTDH NAXE NUCKS1 NUCLEOLIN NUP210 PBRM1 PIK3CG RBM6 RPA3 RPL6 SDHC SERTAD3 SYNGR2 SYNRG TMCO1
Column: SYB2-18-218-s001.pdf-151-RMDN1

Genes (57): ACP5 AFF1 AKAP17A ATP5F1A ATP6V0A2 BORCS7 C18orf32 CDH23 CHCHD10 CHCHD3 DAPK1 DDX5 DTNBP1 EEF1G FPGS FRYL GTF2A2 H1-10 H2AZ2 H4C3 HAGH HDGFL2 HERC2 HNRNPA0 HNRNPAB HPS5 IKZF1 IL2RG KRT10 M6PR MAPK1IP1L MDM4 MTG1 NCLN NDUFB4 NDUFS8 NME1-NME2 OS9 OSBPL9 PAG1 POLR3C PTPN1 PTS PWP1 QTRT1 RBX1 RPS6 SNAP29 SPATS2L SUMO2 TAPBPL TMBIM6 TMEM242 TMEM35B TOP1 UBA2 ZMYM2
Column: SYB2-18-218-s001.pdf-152-EIF5

Genes (54): AASDHPPT ANAPC16 CALM2 CCT8 CHST11 CPT1A DDB1 DUT EIF1AY EIF6 EP400 ETNK1 FAAP20 GPN3 IFNAR1 LAGE3 LMO4 LSM4 LYN MCTS1 MED11 MMADHC NAGA NBPF10 PCMTD1 PDPK1 PHB2 PIP4P1 PPHLN1 PSMD9 RCN2 RELT RING1 RNF130 RPL10 RPL23A RPL37 RPS28 RPS6KA3 RTRAF SCAF11 SLC20A1 SLC25A36 SNU13 STARD7 TAF7 TMEM131 TNKS2 TOR1AIP1 TTC17 UFM1 UPF3A ZNF506 ZNF800
Column: SYB2-18-218-s001.pdf-153-UPF3B

Genes (54): ANKRD26 APRT AZIN1 BDP1 CBX5 CCT4 CHD2 COPE DYNLL1 EBNA1BP2 ERCC3 FUS HSPD1 HSPH1 IGF2R IMP4 LMBRD1 LPGAT1 LSM3 MFSD12 MRPL19 MRPS7 NAA10 NCKAP1L NDUFB6 NDUFS4 NOP2 NR3C1 OCIAD1 OXR1 PIK3AP1 PIK3CD PLEKHJ1 PSMD11 RBBP7 REST REXO2 RNF13 RPL35 RPL7A SERBP1 SKAP2 SLC39A7 SLC4A7 SMARCA5 SNRNP27 SUMO3 SUPT16H TFAM TMA16 TOMM20 UBE2A USP14 UXT
Column: SYB2-18-218-s001.pdf-154-THOC6

Genes (57): ACAA1 ARCN1 ATP5F1C C19orf53 CHRAC1 EMC4 FAM13B GGCT HNRNPC HNRNPD HPS3 LAPTM4A MAD2L2 MCCC2 MRPL18 MTIF3 MX1 NASP NDUFA8 NDUFS3 NSMCE1 NUCB1 PCF11 PEA15 PRPF19 PSMD3 RANBP1 RBM3 RFC1 RPL5 RPS18 RPS27A RRP7A RTF2 SCAMP3 SCOC SELENOK SERINC3 SET SIRPB1 SNRPB SRSF11 SRSF7 SSB SUGT1 SYPL1 TAF15 TCERG1 TM9SF3 TMEM230 TMEM59 TRPV2 URI1 USP36 VCP WDR33 ZNF326
Column: SYB2-18-218-s001.pdf-155-AHSA1

Genes (57): AKR1A1 AP1M1 ASCC3 BAZ1B BBX BRD2 BRK1 CCAR1 CCDC91 CLPTM1 CLPX ECI2 EIF3L FAM162A FCGRT FOXP1 GNL2 GOLGA4 HNRNPA3 HNRNPUL1 ITFG2 JMJD1C KDM5A LSM7 MAGT1 METTL23 MGAT1 MT-ND6 MTMR14 NAA20 NAA38 ORMDL1 PCNT PSMC3 RBM25 RBM8A RPL15 RPL37A RPL7L1 RPS3 SERINC1 SF1 SMC3 SNRPA SNRPD3 SNRPF SNRPG SRSF1 SRSF9 SSRP1 TMEM50B TNRC6B TOP2B TREX1 U2AF1 UFC1 ZNF652
Column: SYB2-18-218-s001.pdf-156-GTF2I

Genes (57): ANAPC11 ARGLU1 ATRAID AUP1 BCLAF1 BPTF BST2 CAPRIN1 CCT6A CD53 CLPP CTBP1 DENR DIDO1 EEF2 EIF1AX EIF5A EPC1 FBL GIT2 HLA-DQA2 HSP90AA1 KDELR1 LSP1 MRPS21 MRPS33 ORAI3 PABPN1 POLE3 PPID PRDX3 PRKDC PRPF38B PRPF40A PUM3 RAC2 RAD23A RBIS RFTN1 RPL18A RPS19 RPS2 RPS21 SAP18 SARAF SFPQ SLC25A3 SMIM15 SNRNP200 SSR2 TAP1 TOMM5 TRMT112 TSPYL1 TTC14 TUFM UBE2L3
Column: SYB2-18-218-s001.pdf-157-TAPBP

Genes (57): ARID4B ATP5IF1 ATP5MK ATP5PB C15orf61 CD37 CDC40 COX16 COX5A COX6A1 COX7A2 DBI DNTTIP2 EDF1 EID1 EIF4A2 EIF4G1 ERAP1 FDFT1 GLG1 GUK1 H3-3B HNRNPDL HNRNPM JTB KHDRBS1 MACROH2A1 MATR3 MS4A6A MYL12B NANS NDUFAB1 NKAPD1 PNRC1 POLR2J3 PRPF8 PSMB10 PSMD14 RBM39 RBMX RPL13 RPL17 RPL23 RPL36A RPS15A RPS16 RPS25 RPS29 RPS7 SDAD1 SNRPB2 SNX5 SUZ12 THRAP3 UBC VPS13C ZCCHC7
Column: SYB2-18-218-s001.pdf-158-SUCLA2

Genes (56): ATRX BEX3 CAVIN2 CCNI CLU CMTM5 COX6C CTSA EIF3F F13A1 GNG11 GP9 GRAP2 H2AC6 HBD HNRNPA2B1 HSPA8 ITGA2B MMD MPIG6B MYL9 NRGN PCBP2 PDLIM1 PF4 PF4V1 PGRMC1 PPBP PRKAR2B PTGS1 RACK1 RGS18 RPL13A RPL21 RPL24 RPL26 RPL27 RPS11 RPS20 SNCA SON SPARC SRRM2 SRSF5 TAGLN2 THBS1 TMEM40 TPM1 TPM4 TPT1 TREML1 TSC22D1 TUBA4A TUBB1 VCL YWHAH
Column: SYB2-18-218-s001.pdf-159-XRCC5

Genes (44): ACRBP ACTN1 AKAP19 ARHGAP18 CALM3 CD151 CD9 CDKN1A CLEC1B CYB5R3 EIF2AK1 ENDOD1 ESAM FAXDC2 FERMT3 GAS2L1 GMPR H2BC11 H3C10 ILK ITGB3 KIF2A LIMS1 MAP3K7CL MAX MFSD1 NT5C3A ODC1 OST4 PARVB PLA2G12A RAB11A RAB27B RGS10 RNF11 RSU1 SH3BGRL2 SLC40A1 SNN STOM TGFB1 TLN1 TMEM158 WBP2
Column: SYB2-18-218-s001.pdf-160-GPX1

Genes (53): ACRBP ACTN1 AKAP19 ARHGAP18 C12orf75 CALM3 CCL5 CCND3 CD151 CD9 CDKN1A CLEC1B CYB5R3 DMTN EIF2AK1 ENDOD1 ESAM FAXDC2 FERMT3 GAS2L1 GMPR H2BC11 H3C10 ILK ITGB3 KIF2A LIMS1 MAP3K7CL MAX MFSD1 MPP1 NAP1L1 NCOA4 NT5C3A ODC1 OST4 PARVB PLA2G12A RAB11A RAB27B RAP1B RGS10 RNF11 RSU1 SH3BGRL2 SLC40A1 SNN STOM TGFB1 TLN1 TMEM158 TRIM58 WBP2
Column: SYB2-18-218-s001.pdf-160-GPX1_1

Genes (41): ABCC3 ALOX12 ANO6 ARF1 ARHGAP6 BBLN C19orf33 CAPN1 CARD19 CD226 CDKN2D FHL1 FRMD3 GPX4 GUCY1B1 LAMTOR1 LTBP1 LY6G6F MCUR1 MGLL MTPN MTURN MYLK NDUFAF3 NEXN OAZ1 PKM PPDPF PRDX6 RBPMS2 RDH11 RUFY1 SELP SH3BGRL3 SNAP23 TMEM140 TMSB4X TUBA1C TUBA8 WDR1 ZYX
Column: SYB2-18-218-s001.pdf-161-GP1BA

Genes (54): ABCC3 ACTB ADIPOR1 ALOX12 ANO6 ARF1 ARHGAP6 BBLN C19orf33 CA2 CAPN1 CARD19 CD226 CDK2AP1 CDKN2D DAB2 FHL1 FRMD3 GPX4 GSN GUCY1B1 HBG2 LAMTOR1 LAT LMNA LTBP1 LY6G6F MCUR1 MGLL MTPN MTURN MYLK NDUFAF3 NEXN OAZ1 PKM PPDPF PRDX6 RBPMS2 RDH11 RUFY1 SELP SH3BGRL3 SNAP23 SVIP TIMP1 TMEM140 TMSB4X TPST2 TUBA1C TUBA8 WDR1 YWHAZ ZYX
Column: SYB2-18-218-s001.pdf-161-GP1BA_1

Genes (41): ABLIM3 AGPAT1 ANKRD9 ARG2 ARPC1B CALD1 CTTN DNM3 EGFL7 EHD3 F11R FLNA GFI1B GNAS GNB5 GP6 H2BC12 HBE1 ITM2B LGALSL MFAP3L MINDY1 MMRN1 MYH9 MYL6 NT5M PDE5A PDGFA PRKAR1B PROS1 SLA2 SLC10A3 SMOX SPX STON2 TAX1BP3 TGFB1I1 TLK1 TMEM91 TUBB4B YIF1B
Column: SYB2-18-218-s001.pdf-162-MYL12A4

Genes (54): ABLIM3 ACTG1 AGPAT1 ANKRD9 ARG2 ARHGDIB ARPC1B CALD1 CD99 CTTN DNM3 EGFL7 EHD3 F11R FLNA FTH1 GFI1B GNAS GNB5 GP6 H2BC12 HBE1 HLA-E ITGB1 ITM2B LGALSL MAP1A MFAP3L MINDY1 MMRN1 MYH9 MYL6 NT5M PDE5A PDGFA PPP1R14A PRKAR1B PROS1 PTCRA RAB37 SAT1 SLA2 SLC10A3 SMIM5 SMOX SPX STON2 TAX1BP3 TGFB1I1 TLK1 TMEM91 TUBA1B TUBB4B YIF1B
Column: SYB2-18-218-s001.pdf-162-MYL12A

Genes (43): ABCC4 AQP10 ASAP2 BEND2 BMP6 C1orf198 CDC14B CLDN5 CTDSPL ELOVL7 ENKUR FAH GATA1 GNAZ GUCY1A1 HGD HOMER2 IGF2BP3 ITGB5 JAM3 KIFC3 LAPTM4B MEIS1 MFSD2B MSANTD3 PKHD1L1 PLOD2 PRUNE1 RAB6B RHOBTB1 SAMD14 SCN1B SSX2IP SYTL4 TAL1 TBXA2R TFPI TNFSF4 TNNC2 TRAPPC3L TSPAN9 XK ZNF185
Column: SYB2-18-218-s001.pdf-163-PNMA1

Genes (55): ABCC4 AQP10 ASAP2 BEND2 BMP6 C1orf198 CDC14B CFL1 CLDN5 CTDSPL EGLN3 ELOVL7 ENKUR F2R FAH GATA1 GNAZ GUCY1A1 H3-3A HBQ1 HGD HOMER2 IGF2BP3 ITGB5 JAM3 KIFC3 LAPTM4B LGALS12 MEIS1 MFSD2B MSANTD3 PDZK1IP1 PKHD1L1 PKIG PLOD2 PRUNE1 RAB6B RHOBTB1 SAMD14 SCN1B SERF2 SRGN SSX2IP SYTL4 TAL1 TBXA2R TFPI TNFSF4 TNNC2 TRAPPC3L TSPAN13 TSPAN33 TSPAN9 XK ZNF185
Column: SYB2-18-218-s001.pdf-163-PNMA1_1

Genes (54): ACTR3B ALDOA APP ATP2A3 B2M BCL2L1 CAPZB CCDC92 CLCN3 CMIP CPNE5 CRAT DAP DYNLL1 ETFA FKBP1B FN3K GADD45A GCLM H1-2 H4C8 HLA-A HLA-B HLA-C HMGB1 IFRD1 INF2 ISCA1 LEPROT MAGED2 MAP4K2 MLH3 NCK2 P2RX1 PRR7 PTGIR PTK2 R3HDM4 RAB1B RAB4A RHOA SIAE SLC44A2 SPHK1 SPINT2 ST3GAL3 TALDO1 TMBIM1 TPM3 TSPAN18 UBE2C UBL4A UQCRH VDAC3
Column: SYB2-18-218-s001.pdf-164-PBX1

Genes (55): ABHD16A AKIRIN2 ANKRD28 ARHGAP21 ATP2C1 BIN2 BSCL2 CALM1 CAPZA2 CD68 CD82 CDIP1 CLIC4 CMPK1 CNST CORO1C DAPP1 DERA EMC3 FKBP1A FKBP8 GAPDH GET1 GLA GRK5 GSTO1 H1-0 HACD4 HDGF HPSE IFITM2 IKBKG LDLRAP1 MAPRE2 MGAT4B MOB1B MORF4L1 MTHFD2L NUTF2 PADI4 PDLIM7 PIP4P2 PLEK PTPN18 PTPRJ RAB32 RABGAP1L RHOC STMP1 STRN4 TMEM185A TRAPPC1 TSC22D3 WIPI1 XPNPEP1
Column: SYB2-18-218-s001.pdf-165-SOD2

Genes (56): AIG1 AMD1 AMFR ANXA11 AP2S1 ARF5 ARPC5 C12orf76 CAMTA1 CAP1 CDK5RAP2 CENPT CTSW CYB5R1 DAAM1 ELF1 EMD FCER1G GDI1 GLRX5 GSTM4 H2AC18 HMG20B ICAM2 KCNA3 LTAP1 LYPLAL1 MEPCE OSTF1 P4HB PARK7 PCBP1 PEDS1 PIP4K2A PPM1A PPP3R1 PRMT2 PYCR2 RAB8A RBM38 RIOK3 SH3BGRL SNRPN SNX3 STAT3 TACC1 TAF10 TMBIM6 TMEM50A TSC22D4 TSPAN2 UBE2E3 UBE2V1 VAMP7 WDR83OS YPEL5
Column: SYB2-18-218-s001.pdf-166-TST

Genes (57): ABHD17A ABI1 ARL8B ARMCX6 ATP6AP1 ATP6V0C BICD2 CDC42SE2 CHD9 CNN2 CTDSP2 CUX1 DSTN DYNLRB1 GET3 GRK6 HTATIP2 IFITM3 INSIG1 ITFG1 KLF3 LMAN1 LYL1 MTFR1L MTRF1L MYL12B NAA38 NAP1L4 NENF NFE2 PNP PPP1R15A PPP1R18 PPP6R1 PRDX5 PRKAR1A PYGB RAB13 RALY RASA3 RASGRP2 RGCC RTN3 SCP2 SF3A2 SIAH2 SLC50A1 SPPL3 STAU1 SWI5 SZRD1 TRAPPC5 USP12 UXS1 VPS28 YIPF3 YWHAQ
Column: SYB2-18-218-s001.pdf-167-RBBP6

Genes (53): ADD3 ANKRD10 ARF3 ARMCX3 CAB39 CCDC88C CCNG1 CDC37 CDC42 CHMP3 CRBN CREG1 CRYL1 DAD1 DIAPH1 DNAJB6 FAM32A FAM89B HBP1 HIPK2 LAMP1 LGALS8 LPP LRBA MAF1 MAFG MLEC MTHFD2 NME4 PHF20L1 PIK3CB PRKCB PTPN12 RHEB RTN4 SECISBP2 SLC2A3 SSBP2 SSR4 SUSD3 TANGO2 TBPL1 TMEM219 TPP1 TPP2 UBA7 UBE2H UFD1 UGP2 WIPF1 WRNIP1 ZCCHC17 ZFAND6
Column: SYB2-18-218-s001.pdf-168-POLR2G

Genes (55): ABTB1 ACP1 ANP32B AP2B1 AP2M1 ARL6IP5 ATP6V0E1 BCAP31 BNIP3L C11orf21 C18orf32 CERS2 COTL1 DAZAP2 DOK1 DSE EPB41L3 FCGR2A FOXO3 FRMD4B GLUL H2AJ HPCAL1 ITM2A KIFAP3 MAP4K5 MPC2 MT-ATP8 NCOA7 NUDT4 PACS1 PACSIN2 PDLIM5 PEF1 PFN1 RAB31 RAB5B RIT1 RNF5 SHARPIN SKAP2 SKP1 SLBP SLC44A1 SMS SNX9 SPNS1 TIA1 TMED3 UPF3A UROD VAPA VCF1 VPS41 VTI1B
Column: SYB2-18-218-s001.pdf-169-VGLL4

Genes (57): ABLIM1 ANXA7 ARL6IP1 ARMC8 ARPC4 ARPP19 ASAH1 ATP6V1E1 BABAM2 BRD3 BSG BTK CCS CD36 CHLSN CHST12 CMC2 DNAJC4 DOK2 EHD1 EIF1 FAM177A1 FBXW5 FYB1 GNAQ GPI GTF3C6 HIGD1A HSPB1 KCTD20 LRRFIP2 MAP1LC3B MIF4GD MINK1 MKRN1 MTERF4 NRDC PCNP PGD PHTF2 RAB11B RAB6A RNF115 SDHAF2 SNAP29 STK40 STXBP2 SUSD1 TBC1D20 TCEAL8 TPGS2 TSPAN32 TUBB UBC UBE2F UBXN11 ZFAND2B
Column: SYB2-18-218-s001.pdf-170-NEK7

Genes (54): ADI1 ADIPOR2 ARL2 ARRB1 BCL7B BLOC1S6 BNIP2 CALCOCO1 CD63 CD84 CMTM6 COQ4 CPQ CTNNBIP1 DCTN2 EIF1B EIF4E EPB41 G3BP2 GABARAPL2 GOLGA2 GSAP HMGN1 MAP3K5 MCTP1 MMP24OS NUCB1 NUDT21 ORAI1 ORAI2 PCMT1 PCMTD1 PHKB PNKD PSTPIP2 PTP4A2 PYGL RABAC1 RBX1 RC3H2 REXO2 RNF10 SIRT2 SUMO3 TADA3 TERF2IP TMOD3 TOLLIP UBAC2 UBAP1 USP39 YBX3 YWHAE ZFAND3
Column: SYB2-18-218-s001.pdf-171-BTN3A2

Genes (56): AKR7A2 C12orf57 CAPN2 CCDC85B CD27 CD3D CD3E CD3G CTLA4 EIF4G2 EIF4G3 FBXO7 FCMR FOXP3 ID3 IKZF2 IL2RA IL32 KAT6A KIAA0513 LDHB LEF1 LRP10 LTB MAL MTSS1 PIK3IP1 POLR2E PTPRCAP RAC1 RGCC RHOF RHOH RPA1 RPL10 RPL11 RPL14 RPL18A RPL30 RPL32 RPL5 RPS12 RPS15 RPS15A RPS25 RPS27 RPS3 RTKN2 RYBP SEC14L1 SPOCK2 SRSF6 STK24 TIGIT TRAM1 UNC13D
Column: SYB2-18-218-s001.pdf-172-SERINC3

Genes (55): AQP3 BCL2 BIRC3 BTG1 CAMK4 CCDC141 CCR4 CD28 EEF1A1 EEF1B2 ETS1 EVL FXYD2 IFITM1 IL7R ISG20 KLF2 LBH LCK NPM1 RACK1 RCAN3 RPL10A RPL12 RPL13 RPL18 RPL19 RPL24 RPL28 RPL29 RPL3 RPL34 RPL35A RPL36 RPL37 RPL6 RPL7A RPL8 RPS18 RPS19 RPS21 RPS23 RPS27A RPS28 RPS29 RPS3A RPS4X RPS5 RPS6 RPS7 RPS8 RPSA SARAF THEM4 TLE5
Column: SYB2-18-218-s001.pdf-173-TTN

Genes (55): ADTRP ARID5B ARL4C B2M BCL11B CCR7 CD2 CD247 CD7 CRIP2 DGKA EEF1D FLT3LG H4C3 HSPA8 IL2RG ITGB7 ITK LEPROTL1 LIME1 MT-ND4L NACA NOP53 OCIAD2 PBXIP1 PEBP1 PIM2 RPL17 RPL21 RPL22 RPL23A RPL26 RPL35 RPL38 RPL39 RPL41 RPL9 RPLP0 RPS13 RPS14 RPS16 RPS2 RPS26 SH3YL1 SHMT2 SKAP1 SLC38A1 STAM SYNE2 TBC1D4 TCF7 TPT1 TRAF1 TRAF3IP3 TRAT1
Column: SYB2-18-218-s001.pdf-174-FAM102A

Genes (54): ANKH ATP8B2 BTF3 CASK CD5 CD52 CIRBP CLEC2D CUTA EEF1G EEF2 EPHX2 FBLN5 FCRL3 GATA3 GBP5 GIMAP7 GYPC HNRNPA1 INPP4B ITM2A KCNA3 LAIR2 LSR MT-ATP8 NMT2 OPTN PCED1B PRDX2 PRKCQ PSIP1 RAN RORA RPL13A RPL15 RPL37A RPL4 RPLP2 RPS10 RPS20 SELENOM SELL SIT1 SLAMF1 SLFN5 SOD1 SUSD3 TMEM238 TNFRSF4 TOMM7 TRIB2 TSPAN5 TSTD1 ZNF101
Column: SYB2-18-218-s001.pdf-175-CDC25B

Genes (54): ACAP1 AKTIP ANKRD12 ATP6V0E2 BEX2 BIN1 CD59 CD6 CDKN1B CISH CLDND1 CMTM8 COMMD6 COX7C CXCR4 EIF3E FAU FOXP1 GCC2 GIMAP5 HINT1 HSP90AB1 ITGA6 LAT LIMD2 MAD1L1 MIF MLLT3 MRFAP1L1 MT-CYB MZT2A NSD3 ODF2L PRKCH PTGES3 PTMA RAC2 RASGRP1 RETREG1 RNF214 RPL27 RPL31 RPL36AL RPS4Y1 SESN3 SIRPG SLFN12L SNRPD2 SSR2 ST13 TECR TMEM123 TTC39C ZAP70
Column: SYB2-18-218-s001.pdf-176-TMEM256-PLSCR3

Genes (54): AAK1 ABHD14B ANXA2R ARHGAP15 BUB3 CCNI CWF19L2 CYLD DDX24 DNAJB1 EIF3F EIF3H EIF4A2 EPB41 FAS FUS FXYD5 GLCCI1 GOLGA8B HMGN1 HNRNPDL IL6ST LDLRAP1 LITAF LY9 MTRFR MYC MZT2B NDFIP1 NOP58 OXNAD1 P2RY10 PDE3B PIM1 PLAAT4 PLCG1 PPP1R2 PYHIN1 RBM38 RIC3 RPL36A RPLP1 RPS27L RPS9 STK4 STMN1 STMN3 TAGAP THOC3 TMEM204 TMEM243 TNIK TXK ZNF862
Column: SYB2-18-218-s001.pdf-177-UBE2D2

Genes (52): APRT ASF1A CCDC167 CCDC66 CD96 CNBP CNN2 CXCR3 DAD1 DDX6 DEF6 DYRK2 EIF2S3 EIF3L EML4 EPC1 FAM107B GLOD4 GPR183 HLA-A HNRNPA0 HOXB2 HSPB1 MAT2B MPHOSPH8 NFYB NUCLEOLIN PABPC1 PDE4B PHF1 PPP3CC PTGER2 RPSA2 S1PR4 SESN1 SFXN1 SPTAN1 SS18L2 STN1 SYPL1 TBC1D10C TMEM50B TNFRSF10A TOMM20 TRAF5 TUBB TXNIP UQCRB UXS1 ZBTB38 ZNF274 ZNF92
Column: SYB2-18-218-s001.pdf-178-RASA2

Genes (56): ANKRD36 ATP5PO C19orf53 CARD11 CCDC91 CCND2 CFAP36 CFAP97 CHD3 CHMP7 CNST CYTIP DBF4 DCXR ERGIC2 ERH FOXO1 GIMAP6 HSPD1 IFNAR2 IL16 IMP3 ISCU KIAA0040 KLHL22 MCUB MED10 MORC3 MRPL17 NAP1L4 NGRN NOL7 NUDCD2 PLEKHA1 PPIA PPM1K RBL2 RCN2 RPP21 RTRAF SBDS SFI1 SMCHD1 SRSF7 TESPA1 TFB1M TMED4 TRABD2A UBXN1 UGP2 URI1 UXT WDR75 ZFP90 ZNF32 ZNF506
Column: SYB2-18-218-s001.pdf-179-CD47

Genes (56): ACTR1B AIP ARID5A BET1 BEX4 CCNDBP1 CDKN2AIP DCK DCP1A EAPP EIF4E EIF5A EXOC4 EZR FBL FGFR1OP2 FNTA GIMAP1 GLS GORASP2 GSTK1 H1-3 IGSF8 IL10RA IMPDH2 IPCEF1 LMAN1 MAGOHB MDN1 MEAF6 MED21 MRPS2 MT-ND6 PARP1 PIGC PIK3R1 POLR2C PTPN7 RAD21 RASA3 REXO2 RSL1D1 S1PR1 SERINC1 SGF29 SIGMAR1 SLC7A6 SMDT1 SPCS1 THAP7 TMC8 TMEM35B TRAPPC6A TYW1 UBE2N ZNF91
Column: SYB2-18-218-s001.pdf-180-ANKRD49

Genes (55): ACP1 ANKHD1 ARHGEF3 BCAS2 BRWD1 C15orf61 C1QBP CACYBP CCNG1 CCT4 CCT7 CHORDC1 CORO1B CYFIP2 DENND1C DNAJC19 DNPH1 EIF3D EIF4B ELOVL5 FAM162A FBXO21 FRA10AC1 FYN GTF3A HNRNPF HSPE1 ICAM3 LEO1 MAP4K1 MAPK1IP1L MED4 METTL23 NAE1 PDCD2 PIM3 RANGRF RASSF5 RBM4 RFTN1 RPA2 RPA3 SIGIRR SMIM26 SNU13 SSB TMEM134 TPR TRIM69 VBP1 VPS51 XTBD1 ZBTB24 ZNF83 ZRANB2
Column: SYB2-18-218-s001.pdf-181-BATF

Genes (34): ADH5 APBB1IP ARHGEF1 ASXL1 B4GALT3 C15orf40 CASP8 CCDC82 CCDC90B CHURC1 DBP DHPS DUSP11 FDFT1 LIX1L LMF2 MAGOH MRPL42 NUDT16L1 PHB2 PMPCB PPP1CC RESF1 SKP1 SNRNP40 SRSF10 TAF9 TATDN1 TBC1D10A TMC6 TMEM208 TMEM63A TZMP1 ZBTB20
Column: SYB2-18-218-s001.pdf-182-SNRPF

Paper: PMC11665843 (part 2 of 2)
